Gene lists read by software from the paper's tables and supplementary files (Rummagene). Names were converted to human gene symbols, whatever the organism studied; row order is not kept.

Genes (12): CERS1, CERS2, CERS3, CERS4, CERS5, CERS6, DEGS1, DEGS2, KDSR, SPTLC1, SPTLC2, SPTLC3
Column: nutrients-16-03196.nxml-Table_5-Symbol

Genes (10): ACER2, ASAH1, ASAH2, CERK, CERT1, PSAP, SGPP1, SGSM1, SMPD3, UGCG
Column: nutrients-16-03196.nxml-Table_6-Symbol

Paper: PMC11434909
